Gene lists read by software from the paper's tables and supplementary files (Rummagene). Names were converted to human gene symbols, whatever the organism studied; row order is not kept.

Genes (123): ZNF449, CYP2U1, MTF1, STS, C1orf162, RRM2, NR1I3, NR4A3, SLC6A16, NPIPB11, WDR25, RAD51AP1, SERPING1, KDM6B, FGD2, AFAP1L1, SERTAD3, HYDIN, SLC45A4, CRYM, SLC24A4, PUS7, CDCA7L, SOCS7, DDR2, RASL11A, ZNF565, LYSMD3, CRADD, PYY, DSCC1, PRR5L, ANKRD1, REL, CHN2, DNMT3L, TEX2, SCARF1, MLLT3, NT5DC1, BORCS7, FYB1, RUMY2, GPSM2, GALM, MYO15A, INHBA, APOL2, ADCY4, CDCA7, RAB37, ETNK2, WNK4, ZNRF3, TGFB2, SLC46A1, MORN2, RWDD2A, PLA2G10, SLC39A14, SPIN4, KCNMB1, SFXN2, H2BC15, RHOQ, NR3C1, TUBD1, N4BP3, HMOX1, NPIPB15, ZSCAN21, NEIL3, DUSP8, C2CD4C, ZNF133, BIN2, HMGN2, EME1, SPC25, FNDC8, RHD, KIAA1586, SHISA3, AANAT, STAC2, KCNJ14, DUSP16, ISLR, ADSS1, ETV7, CCNYL1, CRISPLD1, PKLR, CXADR, PLS1, CPVL, HIVEP2, MACC1, RAD54B, APOE, GUCA1B, FAM124A, SLAMF1, GRK3, HSPB7, ETV4, CD72, GABBR2, UNKL, LYG1, TCF7L2, ABI3BP, RUBCN, UBE2O, KCNQ4, CCDC27, NBPF14, ADAMTS8, CD83, CYFIP2, EGR1, ARID5B, NR4A2
Column: Table_3.XLSX-Table_S3-Gene
Caption: Click here for additional data file

Genes (682): ARFGEF3, CDCA7, FA2H, MKNK1, INPP5E, MAP3K11, KMO, EFNB2, GPX8, NOP2, TNFRSF11A, APOE, UBR4, LYSMD3, CD5, BLZF1, EFCAB7, TMEM143, IL24, TUBD1, AOC1, CEPT1, PDE2A, PYCR3, CNR1, CD83, DPYS, MTERF3, ABCG2, ZNF274, EEA1, LRRC39, LYST, POLH, MTUS1, ZNF133, SEMA3D, NFIX, TRO, ZNF449, APC2, EGLN1, RTN4R, GUCA1B, SHPK, DRAM1, EMP2, PMM2, NFE2L3, IER2, NR3C1, SLC6A9, SPON1, UBE2O, ZNF565, LCAT, SPC25, MTERF2, FGD2, ASGR1, ZNF264, IER5, LRRK1, JDP2, EME1, SOCS7, CCDC62, PDE4C, VILL, PBXIP1, OXNAD1, THAP2, AANAT, HIC2, PUS10, RASSF2, GAREM2, DYRK3, ARHGEF6, ABHD11, TBC1D4, PCF11, MAPKAPK2, TLR1, GLIS2, KIAA0513, COQ8A, POLA1, RWDD2A, HSD17B10, THOC6, IRAK4, NXF1, ETV7, CAMSAP3, MICAL3, FNBP1, HMOX1, TIPE1, SLF1, AHDC1, SLC5A3, ILRUN, RAD51AP1, DUS4L, CORO2A, VEPH1, ZNF697, NR1I3, LCNL1, ARC, PLSCR2, PKLR, PRICKLE1, TNFSF14, TCTN1, LCA5, MRNIP, FOXL2NB, ADSS1, NBPF14, ADAMTS8, MYO15A, ITGAD, TMEM255B, GCLM, TAGLN2, FYB1, RHBDD3, H3C4, DGLUCY, PIGP, MEGF11, STS, LPCAT3, ING5, PLD1, SERPING1, ANGPTL4, ASB14, LRP2BP, PPP1R16B, CTSW, CNTN5, KCNG4, CUL7, PRR7, OLR1, AMOTL2, ALG6, ZC3H8, AMZ1, SYN2, KLHL42, SCARF1, KCNJ1, TDRD3, SLC25A38, LTBP3, MACROH2A2, DHRS4, MED26, DESI1, NBEAL2, WDR25, GSTM3, ZNF577, SNAI3, PPFIA1, TIMP3, FAM120C, ACVR1C, LAMB2, CFAP251, SLC25A48, PPIL6, BCAM, SLC25A14, GAS6, TSPAN12, ENDOV, CPAP, C1orf115, LMTK1, MSRB2, GPANK1, SEPTIN4, SNIP1, CCDC27, RHOQ, MYO9B, RRM2, ADPRH, ABAT, PLXNA2, IL16, FCRLB, HMGN2, SKP2, TCAF1, MINAR1, GLE1, INHBB, PODNL1, HERC6, EOGT, RMDN2, ERRFI1, CDO1, USP12, CXADR, FLT1, XIRP1, TRIB1, OTUD6B, DNHD1, SUGCT, DNAH11, SAFB2, ANO10, PPP1R3E, ZNF785, SLITRK5, MCRIP2, NR4A1, SELENOO, SH3BGRL2, PIGF, CSRNP1, ISLR, MAPK8IP1, GSTM2, PRR5L, KCNJ14, IFT22, HHEX, FRRS1, OAS2, ADCY9, FAM184B, DDR1, EIF4A3, TLR10, ZAR1, MTUS2, AKT1S1, LYG1, GABRR2, LRFN5, NFATC1, NR4A3, NT5DC1, SHISA3, CARD9, OSBPL1A, ADCY4, FBRSL1, DMWD, NUP210L, DNAAF1, HSPB7, ZNRF3, CA14, BRD2, ALAS1, FABP4, PPP1R15B, APOL2, GCNT2, DERA, XYLB, SERTAD3, PLCE1, OXSM, HEYL, FGD6, DDR2, ZSWIM5, RAD54B, MDP1, EEF1A1, UNKL, GM2A, EZR, SFXN2, KIAA0040, TP53I3, LMOD1, CCDC181, CPEB4, ABI3BP, ITPK1, CSF1R, DUSP8, BIN2, MT1G, SLC45A4, RHD, GBE1, HIVEP2, EPOP, GPR153, PDGFRB, PPARA, RGMB, TMT1A, GSTO2, L3MBTL1, RAB33B, HFE, RALGPS2, PDE6G, TOB1, GINM1, TNK2, IKZF1, MACC1, DNAJC22, DESI2, DNAJC19, MLLT3, CLCN2, DSCC1, H4C8, CCDC134, FBXO11, BARX1, FBP1, UBASH3B, PYHIN1, TOR3A, TMEM150C, JMY, FAM89B, FAM20B, SLC12A7, HSPA2, TGFB2, GDAP1, PXDC1, ETNK2, CYFIP2, MTHFD1L, DRC3, ZNF22, CCP110, PDLIM1, H2BC15, ZNF761, REL, MTHFS, SARM1, CAMK2N1, CAND2, ARAP2, NLRC4, TTC21A, CRISPLD1, IL6R, CRYM, ANXA9, PPP1R36, ADAMDEC1, ARL9, INA, RUMY2, NFATC2, RBBP6, ACACB, CCDC186, FEZ2, INHBA, ADGRE3, PYY, IGFN1, RLF, DNMT3L, KBTBD11, MTMR7, KLHL21, FAM124A, SLC35B2, TELO2, YJEFN3, RPLP0, ARHGEF16, PTPRF, PRDM6, EPAS1, MUC1, OSCP1, COL8A2, ANKRD1, SEC11C, WIPF2, HECTD1, NR4A2, SPRING1, FCGR1A, ZNF680, CLEC2L, RBM47, AOX1, DMRT3, ARID5A, CATSPERE, YEATS4, KLHDC1, HTR1F, ICAM4, SUCO, H2BC5, KIAA1586, CDCA7L, TUBA4A, ZNF316, FLNC, ETV4, TPPP, KCNA2, PLPP1, SEC31A, MEGF9, NEIL1, MORN2, BANP, ZDHHC11, ZNF808, ZNF718, SSBP2, KCNQ4, TMEM67, ZNF587, NETO2, FAM194C, PNPLA4, WNK4, B3GNT4, NIT1, NANOS1, EEIG1, STAC2, RASL11A, CRHR2, KDM6B, TFRC, SLC39A7, PP2D1, PBX4, ACO2, CHD2, PIP5K1A, PDXDC1, FNDC7, MUTYH, PGM5, FOS, ANKHD1-EIF4EBP3, AXL, ZNF438, PDE4DIP, GUCY1A2, SPIN4, MMP25, BICC1, KCNJ5, SHANK3, DHODH, CACNA1E, COL4A4, ANKRD36, PELI3, SLAMF7, PRPS1, OARD1, ADORA1, PLS1, APOM, GJB7, GABBR2, SLC25A42, SLC25A18, DNASE1, IFT52, ROR1, AAMDC, L2HGDH, NEB, KCNMB1, BRAT1, CCNYL1, RPS26, AHCYL1, MED6, HIP1R, GOSR2, MRAP2, ESRP1, SYT7, ODAD4, CD72, SYT9, LCA5L, SGMS1, TENM4, RNF138, MTF1, SPAG1, PLAC1, SAMD14, AQP6, FARSB, CENPA, ATG2A, EIPR1, SWT1, MYH10, RMND1, C3orf80, TAFA3, CHN2, SLC39A14, PAK6, PLIN4, FNDC8, SLIT2, ACYP2, GALNS, NPIPB11, CDH23, PKD1L1, LHX9, SRRM2, BORCS7, FGGY, PAN2, TMCC2, CRADD, HYDIN, SPIN3, NPAS1, SLC51A, C2CD4C, ARHGAP45, SETD1A, MT1E, TLDC2, NPIPB15, FXN, MT2A, HR, RAB37, PSMC3IP, AFAP1L1, TTC9, VIPR2, BCL2, ZCCHC2, CCNT1, EGR1, NFE2L2, IDS, DCAF4L1, INPP5J, ADAM19, MYPN, TET1, TSPAN4, TAMALIN, PPM1K, CEP290, IQSEC3, SPTBN2, FHOD3, SAXO6, PFN2, CEP68, NTNG1, DOCK7, STEAP2, NANP, HEXIM1, SPTY2D1, SLC9A9, PLXNC1, SEMA3B, POLE4, DNAJC17, ZNF317, ABHD14B, ABL2, SDC4, P4HA3, SCUBE2, TMPRSS6, VWA7, NUFIP2, OSBP2, P2RX6, AVEN, SMOC1, N4BP3, TMEM53, RUBCN, SLC26A11, AP3M2, BORA, RCSD1, SOX13, GAS2L3, GPSM2, GNPTAB, TTC21B, CTSK, TEX2, CHD1L, SLC10A4, KLF7, RNF185, FAM53C, COQ4, ZSCAN21, TCF7L2, GALM, CELSR3, ACOT13, SNRK, FHDC1, C1orf162, PUS7, KIF14, RHOB, SLC6A16, SLC7A2, CPVL, KCTD2, PLA2G10, NEIL3, ENTHD1, TAX1BP3, GRK3, DUSP16, BBS12, NRXN1, MALT1, SLAMF1, MANEA, NKD1, IFITM10, ADCY10, HEG1, USP28, FOXO1, SLC9A5, ZNF669, SLC46A1, SLC24A4, DEPP1, CCN1, TEAD2, PHF7, RASSF7, CYP1B1, PLAU, CNTLN, CPNE3, KHDC4, CYP2U1, ZRANB3, DOT1L, ITFG2, ARID5B, DRC10, CTSB, ADCY8, GCNT7, PLXDC1, WNK2, RUBCNL, COL11A2, RIN1, MPV17
Column: Table_2.XLSX-Table_S2-Gene
Caption: Click here for additional data file

Genes (1041): KCNQ4, WRN, ARMH1, ETV3L, ITGAE, KCND1, CCDC27, ZNRF3, C1orf226, GRAMD1A, GMNN, ID1, BMP6, TMEM229B, TNFRSF10B, WT1, ZNF766, FYB1, SPACDR, FGD2, NBN, SLC9B2, VSTM4, PILRA, CCDC74A, BNIPL, CXCL1, P3H2, NBPF14, KIF22, SLC24A4, MGLL, CXCL3, LAMB3, EPG5, RP2, RABGEF1, GUCA1B, ZNF250, SLC49A3, ANKRD35, RNF103, CLK2, C2CD4C, GPR85, MITD1, SCO2, CD82, OSGIN1, ROBO2, NBPF9, DYNC2I2, CHAC1, NEBL, TRIM47, CMPK2, ACTR3B, HACD1, ACSS1, RUBCN, LYZ, TYMS, TBC1D3F, MLLT1, CDON, IL23A, DDX21, LGMN, ENDOD1, RCCD1, MAS1, ADAMTS8, HCFC2, GJC1, BRICD5, PEX11A, SCN1B, TMEM106A, CRIP2, IL15RA, CLSPN, ICAM1, ZNF211, BCL9, YJU2B, TYW5, PRC1, ZNF284, TPX2, LRRC49, TFAP2A, CD52, RAD51, DOK6, RHBDF1, LPAR4, CD58, PRR5L, MYO1G, LMNTD2, KIAA1586, KLHDC8B, RSAD2, CYP2U1, DSCC1, SUSD6, TCF20, KLF2, LRP12, CTC1, TGS1, AUNIP, TOM1L2, GATA6, WDR25, CPVL, VHL, EBF1, RCAN3, SPC25, TRNAU1AP, MPC2, PRSS27, HAPLN3, ANLN, AK4, VSNL1, CDK3, NAGK, IFIT5, ARID5B, CEP15, DHX37, R3HCC1, MMP1, IL1A, SLC45A4, CCDC30, DUSP16, PARPBP, DDR2, WDR89, EEIG2, NFKBIZ, CENPM, SPATA2, ZNF234, TAF5, C1S, SLFN11, NUDCD1, ENTPD4, ZNF230, CYP27B1, TMEM86B, BTBD19, SHMT1, PILRB, DAP3, ELF4, ZGLP1, RIN3, AFAP1L1, GNB4, GPD1L, PITPNB, SEMA4C, UBE2O, RAD54B, HELZ2, ABCA5, AMPD3, ZNF565, GBP4, TUT1, ORC1, SRPRA, SFXN2, ZNF77, CLDN1, ELK1, STAC2, BUB1, MCC, SLC1A3, FKBP1A, BRF2, ZNF526, NCF4, TMCC3, APOE, ITGA2, ULBP3, MAP3K20, INHBA, IL11RA, SSPN, GTPBP10, DUSP14, CCL3, ZHX2, BOD1, RBM14-RBM4, BCL6, CXCL6, ANKLE1, ZC3HAV1, LYRM9, FOXD2, IRF2, CCDC117, MPZL1, BIN2, EPB41L3, CD40, SOD2, TLCD3B, JMJD7-PLA2G4B, NAIF1, GPR161, ETV4, ZNF121, FOXM1, BAMBI, WDR74, CD14, HRH2, NRP2, ZNF616, SCG5, L1CAM, OGFOD1, SPAG5, ZBTB5, EBI3, PAQR6, GCNA, COX11, SF3A1, TSSK3, RND3, PLA2G10, TTI2, APBA1, GNAL, ZNF684, NMNAT2, C17orf67, KLHL38, RTP4, MPG, N4BP3, MARS2, ZNF354B, CD72, MMP8, S100A4, CLIP4, ATP2B1, SOS2, KCNMB1, ANKH, MARCHF1, BHLHE41, RNF19B, SLC37A3, SLC43A2, IKZF3, NAA38, NMUR1, CRAMP1, DMD, CRIP1, DGKD, MYBL1, CCNA1, DAZL, FAM43A, CLTCL1, EEF2KMT, GCC1, ITPR1, STIMATE-MUSTN1, TREX1, DORIP1, NR4A3, TSPAN5, LOXL2, RUMY4, STXBP5L, ATP13A3, PLSCR1, PMS2, HIVEP2, NEIL3, TRIP13, PPM1G, TRIM36, GZF1, BCL3, NOD2, TBC1D8B, XIAP, DKC1, COG1, PDE1C, IGSF9, SEMA4B, TNFAIP2, LYSMD3, ZXDB, MACC1, GPX7, UROS, MMP10, PSTPIP2, PARS2, ZNF699, THOC5, SRD5A3, ODF2, PPP3CC, FOXC1, MYO15A, CEBPD, NFKB1, DAPK3, MYCBP, MND1, AS3MT, GID4, IL32, MTRFR, DENND11, SLC13A3, FNBP4, CRYM, MLLT3, VWA5A, DIS3, ICOSLG, PALS1, WDR4, RIPK2, DUSP6, TCF7L2, PKLR, CTSV, PTPN23, ZNF182, SLC7A6OS, MCM10, IGDCC4, ACTB, HAUS7, SCIN, SUSD3, KMT2B, THEMIS2, SMIM8, SAV1, ZC3H12C, UTP14A, P2RX5, CHN2, MTCL3, ANKDD1A, TIMM44, MORN2, TOP2A, CCL20, PLA2G4C, E2F1, DDX10, WWC1, TEP1, ADAM28, ARRDC3, SKA1, ZNF564, PIK3R3, BCL2L11, PRRG1, ZNF81, NEDD4L, PSCA, DUSP8, MARCKS, DYNLT4, FYN, AGAP3, H2BC15, GRK3, CLIP2, SLC6A16, CLEC2D, HJURP, NET1, DUT, NFKB2, SNCB, FBXO34, CXCL2, SLC30A4, RGCC, CACNB4, SOCS7, USP43, SMC2, TSNARE1, EFHC1, PLS1, STK40, NAMPT, MS4A14, BIRC5, MMAA, SERPING1, NRXN3, ST3GAL1, GIMAP8, TBC1D3, NSUN4, C11orf96, RELA, HOMEZ, CAB39, FZD4, RRP12, NAT14, SLC46A1, ZNF614, RHD, PVR, TRIM26, LRRC56, ATAD3B, FASN, CRYGS, KRABD4, P2RY6, GNLY, BLOC1S3, TUBD1, TP53, OTOA, ALG8, PHLDB3, NBEA, NUDT7, S100A6, EXO1, ARL5B, REL, TNIP1, POLR1B, BLM, SPARCL1, LPAR5, LIMK2, CEBPZ, LPP, TAF4B, EHD1, SHISA4, CXCL8, MPZL3, POMZP3, SOCS3, ZNF329, GFPT2, BATF2, CD86, SLC25A51, CXADR, PRMT5, CCL4, HMOX1, NT5DC1, ADAMTS15, CHFR, PANX2, TARS3, DDO, ARHGAP18, AANAT, KNTC1, UBE2T, ELOVL7, RASSF8, FAM124A, GNE, TNXB, ARHGAP9, ERMP1, GCH1, GTPBP2, H2AZ2, GALM, FAM227B, DCBLD1, CEP55, CKLF, LYG1, RUFY2, ITGB3, WDR3, CDC37L1, CDCA7L, RAPGEFL1, DHX58, STS, STAT5A, DDX60L, TMEM106C, RELL1, PABIR3, PNRC1, CRADD, BET1L, MTMR9, TUBE1, ANKS3, CHMP7, C3, C3AR1, FKBP5, LEMD2, CCL22, CCDC174, ANKRD33B, PPP1R3C, AIMP2, REC8, NPIPB11, LRRC34, BMP2, ZNF57, ARLN, BCL11A, MYL9, NINJ1, TRMU, SFMBT2, ZNF202, ATP5PO, HSPB7, FRMPD2, GSTM1, PARP12, OSGIN2, POF1B, CALM2, PRKRIP1, CDKN3, CDC42EP2, ARFGAP3, ARHGAP20, NUPR1, PUS7, PPFIBP2, CYBB, IL1B, CAPS, CDK2AP1, TP73, INSIG2, EEPD1, CENPK, HRC, SDCCAG8, CRIM1, KIF21B, METTL1, BCL9L, AMER1, PTGS2, WDR76, SHISAL1, ADAM8, ZNF687, TBC1D30, CDCA3, CHD7, SLAMF1, IFTAP, GPR65, OSBP, GPSM1, LSS, ZNF529, CCDC106, MICOS10, SVIL, SPEG, CIMAP3, LDLR, TMEM255A, VMA21, TMEM14B, LSP1, DLL1, PRELID2, CYFIP2, SCNM1, TRPM2, ZNF34, NCAPG2, ETV3, BEGAIN, AGO4, GPHRB, HIGD1A, ZSCAN21, CCNA2, SGSH, TRIM4, IER3, RAD54L, LUC7L, MYL5, ZSWIM7, ALDH1B1, TK1, BIRC3, FBXO32, HYAL2, PECAM1, COXFA4L2, ETNK2, TP53INP2, KIF15, SOX5, HSD11B1, HELB, ARHGEF3, AASDH, RAD9B, CCDC13, RAB37, CD55, CBLL1, FARP2, NEU4, LYN, COA7, LTN1, DRC11, ZNF222, DDX24, TGFB2, ADGRB2, MYBBP1A, RUFY4, ELMO3, MSC, ZNF449, KLHDC10, IL7R, MANBAL, KDM7A, GNG7, CDK5, PIK3R5, PTGIR, GPR157, AZU1, SLC2A6, HNF4G, BCLAF3, GCSH, DNMT3L, EYA3, SMIM10, RNF125, CRISPLD1, JAG1, COG3, ZFP92, TJP2, BCL2A1, TRIM25, ETV7, PAPSS2, LRRC37B, MAP1LC3A, COMMD4, CNN2, ISLR, GINS1, EPHX4, RNF41, GPR132, EME2, DGKE, GTPBP3, HMGCR, ZNF696, MARCO, SYCP2L, WDR90, PTPRJ, BORCS7, SNAPIN, NXPE3, FANK1, SCCPDH, RRS1, FUCA1, SELENOF, TRMT1, ADCY4, ATP11C, CDCA7, TGFBI, MMP7, B3GNT2, TTC4, APOC2, HLA-E, SYCE2, SSX2IP, NTN1, PDE4B, PPP1R13L, SLC35E1, ABRACL, NOLC1, PTPRCAP, RGPD8, CMC1, TAP1, TPGS2, ETS2, SETD6, PALM2AKAP2, PAG1, IRAK2, TRIB2, TNFRSF21, USP42, ADM5, TACR2, P2RX4, E2F5, RNF31, SCARF1, NOC3L, C8orf76, APBB1IP, ISYNA1, GARRE1, ETS1, ITPR3, DBI, FCGR2A, PPP1R3F, NUSAP1, PINX1, CCNB2, SIGLEC5, SYCE1L, SERPINI1, SKA2, TRIM39, TMEM51, ZBTB8A, PPP1R18, DIPK1B, GABBR2, FICD, DPYD, FHL2, GART, ATP6V0E2, RCC1, BAZ2A, LIX1L, PLEKHM3, IFT57, MOCOS, GNG10, TRAF1, CCNYL1, RFTN1, NPIPB15, ZBTB49, HEY1, SPA17, LIME1, GGN, IRAK3, NOL6, PALD1, B4GALT1, GAB3, KRI1, STX11, SLC36A4, PDE8B, PTPN9, HS3ST3A1, GCNT1, TEX2, TM4SF19, SMYD5, CCDC34, DDAH1, DIAPH3, PTPN1, TNIK, APOL3, IRF1, CD38, SNX15, SHISA3, RAD51AP1, KCNJ14, DTX4, ORC6, POLR2L, CEP95, ZSWIM4, SRGN, MGRN1, PPIC, GPSM2, A4GALT, SMO, ZNF335, IQGAP3, PID1, TNFAIP1, MSS51, RASL11A, ZC3H3, TNFAIP6, SERTAD3, VPS18, NBPF11, MED15, TSFM, PSMG4, CFAP53, IGSF3, NRBF2, CCL3L1, HEATR9, STMN1, ZC3H12A, HCK, RGS14, MAP3K8, RRM2, SH3PXD2B, COX5B, CDK1, RHOQ, TRAF3, SRC, ALG14, NECTIN3, CAP2, PNPLA1, IL4R, PARM1, RSBN1, CDCA5, PHF20, LMNB2, ABI3BP, GLIS3, COL1A1, ZNG1B, TSPAN1, WNK4, LMO7, SSTR2, MED12L, APEX2, NRG2, SLC25A37, PYY, ZNF133, CD48, FABP5, ABTB2, SPIN4, HYI, DNASE1L2, PHKG1, NR3C1, TNF, URB1, ACVR2B, CD83, MITF, CTNNBIP1, SMAD7, TRPS1, TRPC1, EGR1, APOL1, TNFSF15, IL18BP, NKX3-2, ADSS1, PTGES, RAB12, CLCN4, F3, MYO10, ZFP64, CAMK1, AGAP6, TMT1B, STAT4, SERPINF1, BID, GSN, PDCD1LG2, KLHL28, TNFAIP3, ZFYVE1, MTF1, TNFRSF18, AIFM3, FUZ, ZNF28, SYVN1, PTPN12, HMGN2, SRBD1, DND1, UBXN11, ZNF598, NR4A2, MYBL2, CTNNA3, ZNF574, CHST2, C1orf162, NFKBIA, ANKRD13B, EDNRA, TBXA2R, ZNF550, GTPBP4, SLC39A14, ZNF333, RNF144B, POU2F2, ZNF805, IGFBPL1, ZNF774, STMP1, GLB1L, CXCL5, UNKL, NOL4L, ZNF473, MCEE, PRKAR2B, PPM1M, ANKRD24, ALDH7A1, NDST2, LIPA, RUMY2, THAP3, ANKRD1, HS3ST3B1, RELB, LRRC8E, FGF2, INPP4B, ATF7IP2, ERICH1, RFC5, IRF4, NUB1, EME1, HYDIN, DNAAF2, MELK, SPAG17, FOXL2, MAD2L1, SEC22A, KDM6B, NUP210, CD1D, AP4B1, LRRC3, FAAH, CACHD1, DMAC1, S100P, CBFA2T3, TRIM65, TLX1, PPM1H, IER5L, DTX2, RWDD2A, VEGFA, ST14, MAK16, SIGLEC14, RSPRY1, TDRKH, DLGAP5, TICRR, ZXDA, FNDC8, CASP10, CENPU, MTDH, COL9A3, ZNF224, MAP3K5, FADS1, CDC25C, ATP2B3, RRAD, TMEM102, NPAT, LIF, APOL2, PNO1, MYL6, AOC3, KCNF1, SESTD1, MNT, NR1I3, TNFRSF10A, PPM1A, ZNF792, FAM219A, CDHR5
Column: Table_1.XLSX-Table_S1-Gene
Caption: Click here for additional data file

Paper: PMC4528172
